Source: Rummagene, which extracts columns of genes from supplementary tables. Genes are given as human symbols even where the study used another organism, and not in the table's order.

Genes (33): DPP4 ACSL4 EPAS1 TP53 MAFG LPIN1 EMC2 CD44 SLC40A1 CHMP5 TLR4 RB1 MAPK14 TGFBR1 DUSP1 VEGFA SLC2A3 SAT1 ACSL3 PGD IDH1 CAPG ACVR1B HIF1A ATM PEBP1 RRM2 AURKA ALOX5 CISD2 WIPI1 SLC38A1 TFRC
Column: fphar-13-940261.nxml--Gene_symbol
Caption: 33 ferroptosis-related DEGs (Figure 2C): 27 showed upregulated expression and 6 showed downregulated expression (**Table 1**)  Ferroptosis-related differentially expressed genes of sepsisSLC38A1DPP4TP53PEBP1LPIN1ATMDUSP1RB1IDH1VEGFAMAFGTGFBR1TLR4ACSL3CD44CAPGCISD2TFRCACVR1BHIF1AAURKAALOX5WIPI1MAPK14EMC2SLC2A3RRM2SAT1SLC40A1EPAS1CHMP5PGDACSL4

Paper: PMC9524243
